Gene lists read by software from the paper's tables and supplementary files (Rummagene). Names were converted to human gene symbols, whatever the organism studied; row order is not kept.

Genes (1561): LITAF TTC5 SEMA3C ANKRD50 HPGD UBE2B CPEB1 IPO7 MFAP3L DIAPH3 SPC25 ELOVL7 TCF4 ATF5 FBN1 ARK2N LRP6 MOSPD2 EPG5 ITGAV HSDL1 FOXN3 FAM222B TBC1D2B ZDHHC21 TXNL1 RAD23B ACBD3 ARF4 SYNPO ACVR1B APPBP2 LLPH UNKL DGCR2 VPS13B FUT8 TRAPPC13 SCAP TNPO1 DTL TNFSF10 TMTC3 IPPK STK35 PRR15L MIMS2 BCAT1 LRCH2 ARL4C PPFIBP1 PHTF2 IGF2 CRYBG1 ROBO2 HDAC2 RPL31 NDUFAF8 CDIN1 SLC7A6 COL11A1 GPR137C SEC23A ZBTB46 CAST RALBP1 UST CDH2 CHD7 B3GNT2 ZBTB21 TFEC UGCG FRMD6 AGPAT4 DENND6A SPATS2L LARP1B BMPR1A ASCC3 MYO6 GGA3 GARRE1 TXNRD1 NOM1 AFG2A TBC1D12 TCEA1 AEBP2 TFF3 RAP2A ZNF140 HAS2 GFRA1 NIBAN1 KLF15 TLCD3A MAN1A1 MAFG TECPR2 NPAT PLIN3 IREB2 LPP GPATCH2L RUNX2 OSTM1 POU3F2 TPM1 PISD SRSF1 STK17A PCDH10 TBL1X RUMY1 PRKAA1 TAFAZZIN VWA8 APMAP ATRN MEX3C LPGAT1 S1PR1 CDC25A CAP2 DBT TSTD2 EBF3 RAD50 RAPH1 BAIAP3 ALAS1 MAP4K4 PHACTR4 AGTPBP1 ULK3 SEPTIN8 GNB1 BACH2 ADCY6 C5orf15 MITF DMD SLC44A1 ENOSF1 ZNF718 LARP4B FNDC1 NEDD4 NOTCH2NLA TPM4 KDM4C FBXO28 ERI1 TXLNG FNDC3B UBLCP1 H2BC4 NCK1 TACO1 FBXL12 MAST4 USP38 RPS23 BRMS1L GTF3C4 MAPK14 OSBP2 AGFG1 ACTN4 FBXO3 RPAP2 GOLPH3L SMG8 CYB5R3 PRPF3 HOXA13 ACTG1 DENND2D PCIF1 DSC2 HELZ ZNF81 RTN4 ZNF138 MEX3A ZSCAN22 AEN APOL1 MCFD2 ZFP14 BCL2L13 IRF2BPL HPS4 ZNF780B ADO ATP1B2 MPV17L TMEM254 TAOK3 TRA2B ZDHHC18 KDM5A OTULIN PRPS2 PTBP3 IQGAP2 WSB1 ANGPTL6 PPP6R3 VPS13D EIF5 UNC119 SAMD4A ENPP4 PTPRD EBF1 SF3A3 MCPH1 DOCK5 DUSP9 FAM111A RPL22L1 ARHGAP19 HEG1 PRSS23 RFXAP DAG1 UBE4A ANKRD46 ERI2 GNG12 INF2 UBL4A CRACD YIPF2 DCP2 SEMA3D SEMA3A NUS1 MAP3K2 PIK3C2A EPB41 OXSR1 ZNF623 NAA11 ISOC1 NUP58 GXYLT1 NT5DC1 PCDHB13 TCF3 PPP3R1 METTL15 HSD17B12 RNH1 LTAP1 RTL8B LAMP3 PLAGL2 FOXP2 ABRACL KHK SAMD12 GINM1 ZNF207 OLR1 RFK B3GALT6 ORC4 LDLRAD4 CFL2 CNN3 CREB3L2 VCL CD46 KCTD3 SUV39H1 ESR1 PSD3 PPARA IKZF1 MRPL57 TGOLN2 SPAST TLCD4 TRIOBP RAB7A PPCS H2AZ1 KIF1B SHPRH CYP2U1 ZFP1 SPTLC1 DNAJC27 ABTB3 NADK2 HSP90AA1 KPNA4 PURB TOMM5 HNRNPA0 GAS6 RYBP H2AJ ATP2B4 DPP8 COPRS HEXB ZNF813 INTS2 BTBD10 TSC1 ITGA2 MINDY2 ADAMTS20 B3GALNT1 LRIG3 KIF13A SLC2A13 MB21D2 CCDC186 ARRDC4 SFMBT1 SLF1 PIK3AP1 PPM1A ADIPOR2 TAF5L NAV1 DKK3 P2RY1 CYB5B SENP6 ZDHHC2 EPHA5 ANGEL2 LEF1 KTI12 H1-0 PM20D2 DMXL2 PLEKHA5 ZNF275 RC3H1 PERP OR51E2 XPR1 RAB31 KAT6B DHX8 ZNF649 THEM4 G3BP2 SEPTIN2 PHLPP1 ADAM19 ADRA2A CAND1 C1orf21 ANKRD26 YTHDF3 PHLDB2 CRISPLD2 NF1 KIF2A PTPRJ PPP1R3B SDC2 GNA12 CTDP1 RUNX1 DCBLD2 RAP2B ZNF320 TP53INP1 KLHL24 FBXW2 THAP1 SBNO1 PPIE PRICKLE2 FBXL17 PCYOX1L PJA2 BTBD9 NSF ELOVL4 ZNF22 TNRC6B GK5 GRHL1 CHMP7 RASGRP1 TMEM45B TAPBP DPH3 SLC5A3 CNOT6 UBTD1 CEP44 EIF1 TRUB1 VMA21 PTGFRN ZNF664 CAP1 LPIN1 RERE IVNS1ABP SESN3 NOL4L KDR ZNF697 SFXN5 UBN2 USP15 CCZ1 MIER3 RGL1 PHC3 SYS1 MAGI2 CHN1 STAM2 HNRNPA2B1 PHF19 ZNF510 PLCB4 SAMD8 MKNK2 BARD1 RWDD2B UBE2V1 ATP5MF STK40 KCTD20 MGAT4A STAT2 MTMR3 STS PPP2R2C RBFOX1 KRT80 OAS3 CRTC2 PPP1R12B SUPT7L PTAR1 TRAF5 KBTBD6 DHX38 TADA1 ZMPSTE24 TRMT13 DEPDC1 ERCC6L2 SUN2 CCND2 SUZ12 S100PBP FGF2 CASP2 DARS1 SLC35F5 ZC3H4 TNFRSF10B PBRM1 GUCY1A1 WIPI2 GPRC5A ERH AAGAB SLC35B4 RAN FOXO3 HOXA10 HACE1 NKX3-2 DCAF8 TRIM2 IFNAR1 TSC22D1 STC1 ZNF766 ERLIN1 TAB3 GOLGA2 NUMB PGR UBP1 MAPK1 ARL4D PFN1 ENAH PAFAH1B2 AFF1 NNT TATDN2 MTURN PALS2 TTC3 MYCBP2 NPR3 STARD13 RPSA C5orf22 BCL11A CPLX2 KIF5C MDGA2 ERBB4 DNAJC5B ASAP2 CSDE1 ZNF564 TRIM36 STK24 TRDMT1 EIF4A2 ZNF823 BCLAF1 ATL3 RAB33B CEP63 ESYT1 AICDA CUX1 RANBP6 TBL2 ZNF652 PATZ1 MMGT1 GPHN GMPR2 MED4 GOLGA3 EP400 MCM8 SHISA9 SERPINB9 FAM8A1 PDE3B PAPSS2 NKTR CDC50A SCAF8 RAB3GAP2 SYNE3 MOCS3 SNX13 CHRAC1 AHCYL1 SELENOW LPIN3 SPOCK1 TTLL4 PLCXD3 BMPR2 PPP1R11 BTN3A2 GALNT7 CPEB3 COQ10B ADAM10 RER1 LHFPL2 CNST C15orf40 CEP135 TMEM248 JRK CADPS ESS2 MR1 NPNT MYH10 RCBTB1 PHACTR2 DIDO1 RAB2A DEGS1 SIGMAR1 KPNA1 CYBRD1 DCTN4 PCGF5 NAV3 SLC25A46 NR3C2 GCLC PANK1 KLHL8 IFT81 SEC22B BTAF1 SEMA4B RAB11A SERP1 CPM JAZF1 LANCL3 FNBP4 MED13 CAV2 SLC25A15 CCN3 NID1 TASOR NBEA RBL2 ABAT TAF2 GPATCH2 MKLN1 PPM1E TRIM14 CEBPA FAM110C DCAF11 EHBP1 PHIP NDFIP2 HSPA4L CABIN1 GOLGA8B SEC24A HS6ST3 TP53 SLC15A2 NECTIN4 STAMBP ZSCAN12 PIK3R2 GDE1 PTHLH MEMO1 ZNF707 ZSCAN25 ELOVL5 UBXN2A GMPS AKIRIN1 HMGA2 SERPINE1 CCL22 UBE2D1 SSH2 MRTFB ATXN10 SEC22A MMP1 MARCHF1 PEX12 EMC2 IQSEC2 HIF1AN BIRC6 RHOBTB2 LACC1 RDH14 ASF1A IQCJ-SCHIP1 BMERB1 GOLT1A TMEFF1 SLC25A5 SNX29 CEMIP SSR1 SLC60A2 PPIP5K1 APAF1 SORBS3 KLK2 ACADM SLC7A1 KBTBD7 DIXDC1 RICTOR BRD10 DAB2IP TENM1 BCL2L2 PCBD2 CADM1 ERG TET2 TSHZ1 NFYB CRTC3 PRKRA SPSB4 TLE1 RNF213 METAP2 ZNF789 CXCL2 CACYBP MALT1 EIF1AD VAPA H6PD TOGARAM1 NOTCH2 GALNT1 RAB11FIP2 CASD1 VHL ZNF585A GNAI1 PARG ZNF468 STRBP PCF11 SPRED2 SHC1 ZC3H6 TBC1D22B FLVCR2 SMAD4 ZPR1 ZFYVE16 RFC3 EIF1AX PLEKHA7 MCCC2 FOXJ3 ZDBF2 CD109 APBB2 ZFHX3 NFAT5 SLC41A2 DPY19L1 TRIO EPHB2 SLC6A15 TRMT10A DVL3 KMT2C THAP9 MIER1 PCNX4 FAM13B GLS EZH1 SLC25A32 STK17B CSGALNACT1 CCDC14 EIF2AK2 GNB4 NPTX1 CLASP1 PTGS2 NAIF1 RBPMS2 TMEM243 CDC25B DMXL1 LIFR TNRC6A METAP1 NEUROD1 ZNF185 HOXC5 EEIG2 ABHD2 MFSD6 CTH BCL11B BIVM ZNF544 RLIG1 KDELR2 TNKS MME AFDN TIAM1 ARPP19 RPL37 KLHL26 MRPL50 SCFD1 SH3BP5 IMPACT C18orf21 KPNA5 NKX6-1 OSGIN2 SRPK1 SLC38A1 POLM RPS6KA3 PGAM1 KLF6 ZNF608 ZNF549 EIF2S1 ZNF284 SLC2A6 DNAJC24 LRPPRC MTPN SPRY4 GOLM2 CASP3 XRN1 TLE3 HNRNPA3 TAOK1 TRIAP1 GFPT1 MRPL35 SYNJ1 OSBPL10 CUL5 NFIB VPS53 PHAF1 EMP1 IRF2BP2 MPZL1 WDR26 POGLUT3 FOXN2 MYLIP FAM133A COMMD3-BMI1 EPB41L1 SRSF2 PTGR3 GGA2 GYG1 SMARCD1 TOX3 HMGB1 APOOL GREM1 PXN PYGO2 SPRING1 GCC1 TNIK RHOT1 HPRT1 SCAF11 BMP2K PPTC7 STARD3NL MLH1 ACER3 IGFBP7 CRIPT GAB2 MND1 TMEM47 SMAD2 HERC4 WDR82 SORBS2 SNX17 LSM1 MAGT1 STK38L CENPQ MON2 RAB8A KMT2A ANKS1A RIMKLB UBE2G1 ZNF571 ATP1B1 IKBIP NUCKS1 ZNF646 TUBB6 KCTD11 PDCD6 PIK3CB CLPX DICER1 GOLT1B KANSL1 MEAF6 ATMIN MYO5A MOB1B NBEAL1 MMS22L GATA3 MTMR1 RNF170 WDR44 TRIM33 SOAT1 KLF7 SEMA6D MECP2 SMC6 OCRL ATXN3 ADAM22 SPRED1 KRAS LSM14A MTMR12 OTUD4 TRAPPC6B NUDT12 HUS1 FNIP2 SETD5 DCAF1 ZNF37A IL1RAP PARPBP WNT5A RP2 ATXN7L1 XPO1 AGPAT5 PSMC2 SLC46A3 CIPC PDE4DIP TCAIM NELFB CLOCK FBXO45 RASSF8 MYO9A UQCC6 ACVR2B GLB1 ATP9A ATP2B1 B4GALT6 RCOR3 AHR CPSF6 SNAPC1 AP4S1 CKAP2 IPMK ORMDL1 OSBPL6 CDC7 VAMP2 FYCO1 PRDM2 TNRC6C ZDHHC23 PHF5A WDR48 NFASC RAB11FIP1 HMCN1 HS6ST2 PPP1R8 QNG1 PUS7L IRS1 BTBD3 BLOC1S6 ZNF236 SP1 ATRNL1 YBX1 RHOQ PAQR8 TANK ADAT2 DLD CAPN2 P4HA3 CAT UBE2A SLC11A2 ZNF605 PJA1 NUP62CL PEDS1-UBE2V1 PKN2 ZNF525 BNIP2 SFMBT2 ITGB1 ATXN7L3B EEA1 RCAN1 HTT MGA GABPB2 CMTM6 ZNF527 PANX2 KLHL42 NAA15 HASPIN REPS1 DUSP16 VIM AK4 ADH5 REV1 PHF20L1 NDRG3 ARHGEF12 POLR3B VKORC1 GON7 MTDH TOR2A UBR2 NDUFB6 TRIM44 XIAP TOR1B CCDC170 LATS2 COQ5 SGMS2 YPEL2 RNF138 GRAMD4 GCLM FAM117B C1orf216 ENOX2 MACROD2 ZNF695 UBE3C ZKSCAN8 SYNGAP1 NRXN3 PRKACB ESCO1 FTO DCUN1D1 MAL2 SGMS1 ASAP1 NEIL3 ZNF280D FOXP1 C8orf58 ICE1 AP1S2 PPP1CB SMAD3 NCOA7 NFXL1 TTPAL LAMP1 PBX1 SH3YL1 EFCAB14 UBE2N FNIP1 XPNPEP3 TIMM10B KIAA0232 NBPF3 NKAPD1 SPTLC2 ZMYND11 IRF8 HAUS5 TRPS1 GALNT13 CENPH YOD1 GLS2 FANCD2 LCP1 CD200R1 TUBA1B SEC24C CYP24A1 SH3BGRL2 DENND11 STAU2 SMARCE1 ACTR10 ZNF182 RPL39 SUSD3 AKT3 ANP32A DAB2 PYURF PAX3 NTM LRRC58 PRUNE2 EDNRA ARPC5 IKZF2 SEPTIN11 WDR6 HERC3 DHFR MEGF9 MIDEAS ZNF397 TMTC4 MMADHC FERRY3 KLHL28 FSD1L SNX24 CCDC120 PBX3 IMPA1 MAGEH1 PSMA7 RLIM SOCS4 HIPK1 DOCK9 ZNF197 PPA1 COPB2 TBC1D23 ZHX3 COL6A1 PLEKHB2 CLGN SGTB PEAK1 ZFAND5 RNF125 NFIA CACTIN ZNF470 PRP4K TTL PRRC2C FAM168B PEX13 IPO8 PDPK1 MTMR6 ZBTB38 YTHDF2 SLC39A1 PHKA1 PPP2R5C TTC39C PNRC1 CLDN12 CCNH PPP1R9B SACS MLX NRBP2 NAAA ADI1 MMP2 SLC7A2 PNP DNAJB14 GTPBP10 COMMD3 LIMS1 KLHL7 MAPK9 NUDT21 CD59 FLRT3 CASP7 GPBP1L1 NEDD4L PDCD11 DENND2B CSRNP3 KIF20B TBC1D20 CMTM4 HSPA13 MBLAC2 DPF2 DDX19A CDKN1B SH3GLB1 GPD2 TAF4B NOLC1 UBA6 PHLPP2 ARFGEF2 TRMT5 SSR3 ZNF221 MACIR AMMECR1 FAM107B METTL21A MBTD1 ACOX1 SVIP UFM1 CDC14A GABPA CNN2 MEX3B ACACA TEX15 NUFIP2 SLAMF7 COG3 ZNF529 DPY19L3 ARHGAP35 CSRP1 INO80D MYH11 CHMP5 DSEL RNF144B PPP3CB SHANK2 WDR7 SLC35A3 ZNF264 SLC71A2 PTCH1 DAZL PDS5A DSTYK EEPD1 TEAD3 EAPP EYA4 FAABTP CREB1 ZMYM3 NIPA1 JOSD1 HDLBP PITPNA SKIL DRP2 ITM2B PRUNE1 TET3 EDA2R PHF20 TUT7 EAF1 PIGT GLI3 RGS5 ZNF202 RBAK OVOL1 HECA AP3D1 C21orf91 SPECC1L BTBD7 SMCHD1 SMARCA5 CCZ1B CPNE8 MATCAP2 ABCA1 FAR1 ATOSA STC2 PMEPA1 JMY ATP6V1C1 MEN1 DEPTOR FHIP1A TIMP3 LMBRD2 KATNAL1 ATP2A3 EDIL3 STX7 ROCK1 WASHC4 MKRN3 UBE2G2 RBM25 PID1 IGFBP4 ANO4 MTX3 CD2AP MARCHF5 MTRR GLCE DGCR8 KCTD12 SLC15A4 IRAK4 NHLRC2 EPC2 HMG20A VCPKMT NKRF DCAF16 TBC1D5 TBC1D9 SEC14L1 CALD1 MIEF1 CAMK1D SLC41A1 CREBRF POFUT1 RPA1 TMEM38B PLPP6 TET1 C6orf136 MEF2A NPAS2 CEP170B MXD4 SIRPA TMEM263 ZBTB11 C3orf38 ATP8B2 SPG11 SLC16A9 HSDL2 ETS1 SKA2 RAPGEF6 PLEKHF2 EPM2AIP1 FNDC3A CCDC82 NSD1 XRCC3 EHD3 ANKRD27 NRIP1 GRHL2 LARP4 TMEM97 CBFA2T2 ATP11C ASB9 C2orf68 LONRF1 PEA15 CHML UGDH CTTNBP2NL MERTK BPNT2 ST8SIA6 SMC2 DENND5B TNFRSF19 NR2C1 PPP1R15B NFKBIZ MPV17 FRS2 NIPSNAP2 HOXD11 CYB561D1 USF3 ZHX2 ELOVL2 BNIP3L ASH1L DEPDC5 PRKAA2 BRCA2 PRMT2 ST6GAL1 SLC1A3 ZNF273 ACTR3 PDGFC RSBN1 FBXO33 SLC49A4 SPG21 SRSF8 GCH1 BACH1 CERS5 SPHK2 SESTD1 SDC3 ITSN1 SNAP29 POLE4 PHLDA1 MYEF2 RAI14 ANXA7 P2RY2 ZMAT2 TMEM192 STAU1 PLCXD2 GPBP1 MSANTD7 SLC7A11 GCNT1 POMT2 ZFC3H1 AZIN1 COL18A1 PDPR CDK6 PELI2 RAB5B CYP8B1 ERBB3 GFOD1 VOPP1 PLEKHA1 RHOBTB3 ANGEL1 FBXL3 SETD7 PMVK ZNF12 PPP3CA UBXN8 PSMG2 ZYG11B CIAPIN1 RORC MAP1B GAN ZBED6 STX3 PIP5K1A HGF ZNF439 MED1 ALG10B RGMB SF1 LCOR DHX33 DACH1 ONECUT2 TSPAN14 CEP170 LONP2 NOVA2 PTPMT1 G2E3 NLGN1 RTL6 ST7 SPART MACO1 USO1 MRS2 SERPINA1 RCOR1 MSANTD4 PABIR1 CPNE3 RAVER2 SOCS6 MTAP SEC23IP UBL3 ERGIC1 PAPPA ELAVL2 RNGTT PGM2L1 BUB3 XRCC5 ANKRD34A COL4A1 ARPC1A PLAG1 TGDS MSI2 WDFY3 SPIN3 FRAT1 GDAP2 IQANK1 LNPEP MPZL2 F2R PRR5L RAB5A JCAD MOCS2 CLCN3 RNF19A NFIX LMLN BID HADH TUSC3 ATG7 TRAM1 RAB10 ZBTB41 KANK2 ABHD13 AGK SYNJ2BP STRN LONRF2 EID1 PTPN2 PARP14 CROT TYW3 AREL1 RBFOX2 SUPT16H BCOR FUT4 ATP13A3 MAPK8IP3 MAP1LC3B HAUS2 VPS36 EFR3A BICC1 TWSG1 VAPB ZNF280C TBC1D14 C1GALT1C1 ACVR2A HMGN4 TRMT6 NDST3 PI15 SRXN1 SLC4A7 GUCY1B1 CPOX LRP11 ZC3H11A THUMPD1 AP1AR IQSEC1 THAP6 PIGN TSEN15 UBQLN4 EXT1 JPH3
Column: Table_2.xlsx-Supplement_table_2-Unnamed_2
Caption: (Figure 4C). Whereafter, the target mRNAs of miR-190b were also analyzed by DIANA tools (**Supplementary Table 2**)  The targets mRNAs of miR-190b were analyzed by DIANA tools  Click here for additional data file

Genes (1556): ACACA DCBLD2 SLC25A46 TEAD3 RBAK SUPT7L NAIF1 IRF8 EIF1AD ANXA7 TXNL1 EBF1 CALD1 SEMA6D NIPSNAP2 BMPR2 ZNF236 UBXN2A C1GALT1C1 EZH1 SOCS6 PLPP6 SLC44A1 RPL39 DENND6A ZDHHC2 MTMR6 ENAH HPRT1 MEAF6 MSANTD4 KLHL8 IMPA1 RLIM MACROD2 TRAPPC6B CLGN PCIF1 TTC3 LNPEP SLC7A6 ATP1B2 FNBP4 TNFSF10 HS6ST3 CIAPIN1 SPAST CPSF6 NBPF15 ELOVL4 ZHX2 ZKSCAN8 NFIA CAT WDR44 OSTM1 ABHD2 ADO INO80D RBPMS2 TACO1 UBP1 RNF19A CLOCK CYP24A1 FBXO45 NBPF3 LACC1 POFUT1 PGM2L1 FAABTP FBN1 SLC5A3 ARFGEF2 AGPAT5 GALNT7 PRMT2 P4HA3 DHFR TOR2A NHLRC2 CPM HAUS5 COL6A1 DENND11 ATOSA ZNF468 BTBD7 ERBB4 PIK3AP1 JMY NAV1 NPAT PDCD11 ARHGAP19 SLC25A32 PSD3 RPS6KA3 SLC25A5 ZNF12 DAB2 PDCD6 GCC1 MYO5A ZMYND11 FHIP1A LRRC58 ATF5 TRIO PPTC7 SPOCK1 ADAT2 C1orf216 MITF NEIL3 MAGI2 NADK2 FAM111A ANKS1A POU3F2 MXD4 RYBP PPP1R9B PPP2R5C PRKAA1 EDIL3 PHIP TTLL4 CPOX NFIX MMADHC TRA2B NKAPD1 ZNF182 COQ5 RUNX1 DIDO1 RHOBTB2 FERRY3 VHL GPBP1 LSM1 OVOL1 PHF20L1 POGLUT3 UBE2N MTMR3 MYO6 TSEN15 ZPR1 IQSEC1 MRPL35 RAVER2 UBE2G2 MOSPD2 EPM2AIP1 COPRS ANO4 MKRN3 PPM1A DBT SIRPA SNX29 MKLN1 RASSF8 RAB10 HSPA4L EFCAB14 CPNE3 NKX3-2 ATP6V1C1 ACBD3 MDGA2 CD109 PTPN2 WDR82 RTN4 MTX3 DIXDC1 FAM107B MPZL1 DGCR8 ZFC3H1 GPHN CYB5R3 FAR1 ENOSF1 ACER3 HSDL1 MIER3 DUSP9 DEPDC1 AFDN CD200R1 VKORC1 APBB2 TMEFF1 DUSP16 PARPBP PTAR1 NDFIP2 CCDC82 GRHL2 SLC39A1 ZFHX3 SCAP ATP2B1 OAS3 NPTX1 KDM4C CCL22 TBC1D2B LSM14A SHPRH MERTK SPHK2 GAN COG3 DMD DEPTOR GALNT13 MOCS2 HIF1AN SH3BP5 RNF125 EPB41L1 PCGF5 PTCH1 TRAF5 BCAT1 POMT2 TMEM38B ST6GAL1 SLC7A11 CDC14A SLC15A2 SEC22B LHFPL2 GPD2 ACTG1 SERPINE1 NR3C2 DDX19A H2AJ EPC2 MACIR MIDEAS ZDHHC18 HMGN4 TSPAN14 SPG11 STAU1 TP53 PRUNE1 KCTD20 FAM13B CDC25B HS6ST2 RPAP2 METAP2 TNRC6A ZNF81 ABAT MLH1 PHLDA1 TTC39C SEC24A HOXC5 KLF6 GPRC5A CTH VOPP1 NEDD4 MAPK1 BNIP3L STX3 STRBP ARL4D HASPIN WDR26 KMT2C LAMP3 GUCY1A1 ZNF525 UNKL ANGEL2 REV1 ZNF264 ANP32A DPY19L3 BMERB1 ZNF823 ZMPSTE24 BTBD3 IMPACT GOLT1B KAT6B MAP4K4 TNPO1 RAB3GAP2 EPG5 SLC2A13 CRTC2 MEX3B ZNF221 VMA21 NBPF12 JCAD SEC22A FRAT1 TECPR2 PI15 TCF3 KCTD12 CHRAC1 SLC1A3 TANK THUMPD1 METAP1 NPR3 DPH3 GDE1 ZNF397 SORBS3 MEX3C EEA1 MRS2 SMARCA5 NEUROD1 PLAGL2 CHD7 ZNF549 STRN NPAS2 TATDN2 POLE4 PCYOX1L XRCC5 ZMYM3 BAIAP3 LPP HNRNPA3 CLASP1 PRR15L FAM110C PATZ1 HSP90AA1 ZNF138 RNF138 MAGEH1 YTHDF2 PM20D2 TLE1 PEA15 METTL15 MAPK14 CCND2 PPA1 ARPC5 ZNF37A KLHL28 JOSD1 FNDC3A TFEC ZNF320 DICER1 IREB2 SLC41A1 ZNF605 GOLGA2 SLC35F5 CDH2 FRMD6 SAMD12 RCOR1 ZNF585A PBX3 PBRM1 IQSEC2 PPP1R3B ZFP1 SNAPC1 EYA4 TAF2 SSH2 BTBD9 SLC11A2 KIF1B MOB1B PTGFRN SEC23A GATA3 PLAG1 SGMS1 RAB5B TET3 DCAF11 PPP1CB IQGAP2 FBXO33 PIGN ERI2 PRPF3 PHTF2 GABPA VIM SRXN1 MPV17 RAN CSGALNACT1 CYB561D1 ERLIN1 DNAJC5B TUBB6 NFAT5 TNFRSF19 ATP9A LLPH SESTD1 NEDD4L DAG1 SHISA9 LARP4B TRIM44 SUZ12 MAPK8IP3 MAGT1 THEM4 KHK SKIL DAZL FANCD2 PRDM2 C15orf40 RGMB TRMT13 HAUS2 ZBED6 DOCK5 CMTM6 AFG2A OTUD4 HERC3 ENOX2 CHMP7 NLGN1 TWSG1 TBC1D22B GNA12 PRPS2 IRF2BP2 LMBRD2 FOXN2 LPIN3 GPATCH2L CPNE8 CDC50A ZNF766 ARL4C GINM1 PIK3CB PLEKHA1 ZNF789 ROBO2 TRIM14 ZNF652 SLC35A3 ERGIC1 MLX JRK GTF3C4 SEMA3D BICC1 ASH1L CEP135 KLHL24 PABIR1 G3BP2 LAMP1 LARP4 ADRA2A AP1AR SF1 VPS53 SLC16A9 PLEKHF2 ACTN4 TSHZ1 SRSF1 CFL2 KBTBD7 ITM2B ANKRD46 KANSL1 UBN2 MATCAP2 DNAJC24 OSBPL10 CCDC120 ANKRD50 CCDC14 ITGAV YOD1 GFRA1 AFF1 SPC25 NDRG3 UGDH CENPH CAND1 DPP8 ONECUT2 DHX38 TEX15 TP53INP1 TRAPPC13 ZNF718 TAOK1 HTT KMT2A SORBS2 SETD5 CASP7 AHCYL1 HNRNPA2B1 GLS FBXL3 CNOT6 WNT5A ZNF697 EPHB2 TASOR SMCHD1 ZNF207 TNRC6C HMCN1 NOL4L MEGF9 THAP1 ZNF510 ZNF664 PXN ADCY6 PRKACB DLD OLR1 GABPB2 NCK1 TCF4 SPTLC1 AEN LRCH2 ARK2N EXT1 PDS5A GNAI1 ZNF780B ST8SIA6 AP1S2 CYP8B1 ZBTB46 TXLNG MSANTD3-TMEFF1 MKNK2 MYO9A TMEM243 SMC6 BCL11A USP38 ATXN7L3B GGA2 CLDN12 PHF19 SOCS4 BTAF1 LCOR KPNA1 PLIN3 ZNF284 GPBP1L1 EIF1AX CYP2U1 UBE2B ARHGAP35 LONRF2 PANK1 KCTD3 PCDH10 ZBTB11 ZNF22 LRIG3 SLC60A2 VPS13B CIPC ACOX1 NAA15 VCL B3GALT6 PLCXD2 PFN1 MFAP3L LIMS1 KPNA4 HUS1 RGL1 TRMT6 EAF1 ZDBF2 PAPPA NDUFB6 SYNGAP1 ST7 DKK3 AHR FOXP1 SPRED2 TAPBP SGTB CAMK1D UBTD1 ZSCAN12 DHX8 XIAP VPS36 STAMBP CEP44 SLAMF7 SLC41A2 DSTYK NBEAL1 JAZF1 KLK2 BRD10 AGPAT4 TRIM2 RNH1 GOLGA8B GGA3 MAN1A1 SIGMAR1 BCL11B MME CADM1 GLCE CTDP1 COL18A1 PTHLH SF3A3 TUSC3 BIRC6 SEMA3A DACH1 RAPH1 SMARCE1 ESYT1 MRPL57 TUT7 SSR3 RBM25 C21orf91 UBL3 RHOBTB3 CABIN1 ANGPTL6 GALNT1 UBL4A ATL3 GLI3 TMEM263 SCAF8 DCTN4 CHN1 BRMS1L KPNA5 NTM SMAD4 ATP5MF EMP1 ATRNL1 ATP8B2 SRSF2 NR2C1 CDIN1 ZC3H4 CEMIP TBC1D23 ATP13A3 IQCJ-SCHIP1 RIMKLB PSMC2 BUB3 ABTB3 FBXL12 GON7 GNB4 ACTR3 NOM1 NFYB RBFOX1 EIF4A2 IRF2BPL LPGAT1 LIFR RCOR3 UNC119 APMAP MTRR PSMG2 RPL22L1 INF2 MMGT1 RP2 NUDT21 PUS7L HAS2 CEP63 UBE2G1 SNAP29 RUMY1 BCLAF1 RAB7A GOLT1A MYH11 UBE3C CD46 RAI14 ZNF707 MCCC2 IGFBP4 OSBPL6 ISOC1 GCNT1 CD59 FOXJ3 SPART PISD GK5 GCH1 SLC15A4 MAPK9 TSC22D1 DCAF16 FRS2 NRBP2 OSBP2 PCF11 CASP2 RFK MSI2 VAPB RICTOR PSMA7 SPSB4 DIAPH3 RHOT1 DOCK9 TIMM10B FSD1L TUBA1B SUN2 PCBD2 NKTR ZFYVE16 SLC4A7 CYBRD1 UBR2 ACTR10 SACS SLC7A2 SELENOW PPP1R8 MED4 TBC1D20 SLC6A15 COL4A1 RNGTT SLC7A1 TNFRSF10B PKN2 TMEM97 STAT2 GLS2 GPATCH2 PNRC1 MIMS2 UFM1 RAPGEF6 SYNE3 FAM222B PRKAA2 SUV39H1 PPP3CA HPGD MYH10 NUS1 ANKRD27 ARF4 DEPDC5 UBE2V1 PPFIBP1 ZYG11B RPL37 FUT4 CPEB1 ZFP14 MGA TIAM1 RHOQ BCOR MED1 CEBPA ANKRD34A WDR6 RAP2A TMEM45B DPF2 PHACTR2 RCAN1 PIP5K1A IGFBP7 PHF5A UST GAB2 MEF2A TNKS PURB PTGS2 YPEL2 COPB2 CSRNP3 ATMIN PEX12 AMMECR1 B4GALT6 BID C18orf21 FUT8 PPP1R11 SHC1 TRPS1 SRPK1 POLR3B HDAC2 FNDC1 C1orf21 SMC2 TTPAL LEF1 BNIP2 TGOLN2 CUX1 TSC1 TLE3 RBFOX2 ABCA1 CNN2 ATP2B4 FOXN3 TBC1D5 EP400 STK40 MYLIP TMEM254 ABRACL NUFIP2 KIAA0232 GCLM EPB41 GOLGA3 NF1 GNG12 ITSN1 SERPINA1 TAOK3 VAMP2 STAM2 FNIP1 HADH DVL3 RCBTB1 SSR1 MGAT4A TRUB1 ORMDL1 TOX3 PEDS1-UBE2V1 ARHGEF12 ITGA2 PPIE PHLDB2 KDELR2 RAP2B IRAK4 SYNJ1 TRIAP1 PPIP5K1 TXNRD1 NID1 ARRDC4 ERI1 EHBP1 FAM133A CDC7 PITPNA PLCXD3 ICE1 DMXL2 HOXD11 GMPS AGK TENM1 DNAJC27 RNF213 APOL1 CEP170B STAU2 HSPA14 HMGA2 DAB2IP USO1 BPNT2 LATS2 IGF2 SLC38A1 RAB5A ATXN7L1 VAPA EDNRA SAMD8 ANGEL1 ZFAND5 CRTC3 USF3 MTMR1 SH3BGRL2 ASCC3 PPP3R1 DNAJB14 XPR1 AKIRIN1 ERH MAL2 UBXN8 IRS1 TBC1D9 PLEKHA5 ZDHHC21 TYW3 MACO1 SH3YL1 WDFY3 RDH14 PAFAH1B2 CACYBP SUPT16H ZNF275 TCAIM TTL SMARCD1 PLEKHA7 SYNPO MCPH1 PBX1 KIF5C IPMK ZNF564 NBPF14 ANKRD26 NFASC CDC25A S100PBP PHF20 FAM117B HSD17B12 PDPR RAB33B GMPR2 DGCR2 CD2AP H6PD KIF2A SGMS2 SPRING1 NDST3 SFXN5 ESCO1 CAP2 RTL8B ZNF280D ACVR1B NNT SLF1 C8orf58 RPA1 TAF4B LRP6 MBTD1 PMEPA1 EFR3A RAD23B BRCA2 BCL2L2 UGCG ARPC1A STK35 SPRY4 SAMD4A CASP3 CPLX2 ELOVL2 NIPA1 AREL1 PHLPP1 MAP3K2 LDLRAD4 MB21D2 RAB11FIP1 TMTC4 BCL2L13 PDPK1 ADI1 BLOC1S6 MRTFB MCM8 CSDE1 CHML REPS1 APOOL WASHC4 STX7 TBC1D12 NKX6-1 MPV17L SEC23IP CENPQ LARP1B FLRT3 PARG SETD7 TRMT5 HSPA13 RPL31 KIF13A OXSR1 TET2 SLC35B4 IKBIP NAV3 SVIP NCOA7 GNB1 PLCB4 FAM168B ZNF197 TFF3 MAST4 TSTD2 SPRED1 RTL6 FNDC3B LRP11 HIPK1 PIK3C2A WDR48 YTHDF3 COQ10B MEMO1 PLEKHB2 CKAP2 GFPT1 ADAM22 ATRN MIER1 ACVR2B ELAVL2 ZNF280C NOLC1 SMAD3 BTN3A2 SCFD1 RNF170 SDC2 TCEA1 FBXO28 WIPI2 ADIPOR2 ZNF646 ZMAT2 NDUFAF8 AZIN1 MEN1 KLHL42 CCZ1 NUMB MTURN STS DEGS1 BIVM PHACTR4 RAD50 HECA NRXN3 BMPR1A CREBRF ALAS1 RWDD2B PRSS23 KRT80 STK38L NSD1 EIF2S1 GRAMD4 SPATS2L C3orf38 CAP1 PDE3B MED13 SPECC1L LRPPRC XPNPEP3 RANBP6 MFSD6 MON2 DENND5B ZNF439 PIK3R2 ASAP2 KANK2 EHD3 XRN1 MPZL2 RALBP1 SERP1 CYB5B G2E3 UBA6 PDGFC KIF20B PERP NIBAN1 AGTPBP1 TOMM5 PTPMT1 THAP9 ZNF813 FGF2 HGF ESR1 PPM1E LANCL3 SERPINB9 STK24 APAF1 SBNO1 CRISPLD2 F2R SH3GLB1 RER1 ADAMTS20 QNG1 TRIM36 RPS23 NUCKS1 NRIP1 ZNF185 TMEM248 INTS2 EBF3 AKT3 DTL IPO8 DCAF8 TAB3 ITGB1 CERS5 PELI2 TADA1 FAM8A1 ZNF544 BARD1 NKRF PHKA1 ZNF623 PPARA GRHL1 ZSCAN25 PPP6R3 TLCD3A HOXA13 AP3D1 PGAM1 CTTNBP2NL AP4S1 ADAM19 VPS13D TOR1B RBL2 TPM1 YIPF2 GXYLT1 ABHD13 MBLAC2 PANX2 HNRNPA0 BTBD10 YBX1 EEIG2 SKA2 ZNF529 PPP1R12B TRMT10A SPTLC2 ZNF202 CREB1 NOTCH2 WSB1 CLPX HDLBP ADH5 KLF15 MCFD2 CREB3L2 HOXA10 EDA2R PTBP3 GCLC RAB11A EMC2 CAV2 NUDT12 STK17B RFXAP SEMA4B BMP2K ZNF649 DHX33 NOVA2 MYEF2 RAB11FIP2 IPPK MMP2 MR1 IQANK1 DRP2 H1-0 ZDHHC23 PID1 DSC2 CCNH HSDL2 RSBN1 CMTM4 TGDS VCPKMT CCZ1B TIMP3 DSEL LPIN1 NBEA NELFB THAP6 IFT81 COL11A1 SEC24C CDKN1B CBFA2T2 IKZF2 CUL5 HPS4 AGFG1 PMVK TBL1X STC1 PAQR8 ZNF470 FBXL17 PRKRA SFMBT1 RC3H1 POLM NUP58 TBC1D14 B3GNT2 NECTIN4 ERBB3 JPH3 MAP1B HMGB1 NUP62CL SLC71A2 SNX24 TLCD4 KLHL7 ACADM OCRL RASGRP1 TMTC3 MTPN P2RY2 UBE2A KDR CRACD ARPP19 XPO1 MOCS3 ELOVL5 PGR XRCC3 DCAF1 NAAA SPIN3 CAST GUCY1B1 UBE2D1 PRRC2C RNF144B PPCS MAP1LC3B C2orf68 LONP2 USP15 KCTD11 PIGT LITAF ROCK1 SESN3 EIF5 TMEM47 NT5DC1 EAPP SP1 GAS6 NFKBIZ RORC NFIB PHLPP2 ETS1 HEXB MEX3A NPNT TMEM192 ZNF273 CDK6 TNRC6B ORC4 PEX13 B3GALNT1 ESS2 METTL21A TET1 CNST NFXL1 NSF SMAD2 MND1 FTO PRP4K HELZ AAGAB CEP170 KTI12 ZNF571 FYCO1 GTPBP10 RAB2A KDM5A PTGR3 EPHA5 GREM1 TAF5L KBTBD6 DCUN1D1 MMS22L P2RY1 GARRE1 MYCBP2 PJA2 AICDA MRPL50 RUNX2 PPP2R2C EID1 ATP11C C5orf22 SHANK2 RPSA HACE1 IL1RAP PCDHB13 PRUNE2 LONRF1 ZNF695 IVNS1ABP PAX3 BACH1 CADPS DCP2 IKZF1 FLVCR2 KRAS SRSF8 ZNF608 RGS5 GDAP2 ERG PHAF1 ATG7 FOXO3 MTAP PPP3CB STARD13 TOGARAM1 PPP1R15B PHC3 CCDC186 DPY19L1 TRDMT1 SDC3 GFOD1 CHMP5 VWA8 ERCC6L2 MALT1 SYS1 ATXN3 ZBTB38 PARP14 SLC49A4 CRIPT ZHX3 TRAM1 CRYBG1 CCDC170 PAPSS2 ENPP4 STARD3NL MIEF1 TRIM33 RERE RFC3 SCAF11 PTPRJ SMG8 ZBTB41 GOLM2 FOXP2 IPO7 EIF1 RAB8A PTPRD LMLN RLIG1 MMP1 DMXL1 COMMD3 SUSD3 ATP1B1 HEG1 SLC25A15 SPG21 NAA11 UBQLN4 FBXO3 ZBTB21 EIF2AK2 SEMA3C TBL2 OTULIN AEBP2 CNN3 CROT CASD1 CACTIN DENND2D SLC2A6 GYG1 KATNAL1 SNX13 COMMD3-BMI1 GLB1 SOAT1 TNIK MINDY2 PYGO2 PYURF ASF1A HERC4 SYNJ2BP STK17A TPM4 LCP1 FBXW2 FNIP2 TTC5 EEPD1 GOLPH3L PCNX4 C5orf15 NBPF11 SEC14L1 GPR137C WDR7 DARS1 PJA1 ASB9 STC2 PEAK1 MAFG ALG10B H2AZ1 ASAP1 MTDH MECP2 APPBP2 CAPN2 BACH2 S1PR1 MTMR12 PDE4DIP CLCN3 DENND2B OR51E2 PRR5L IFNAR1 ZC3H11A ACVR2A ZSCAN22 HMG20A TRIOBP CPEB3 LTAP1 PRICKLE2 UBE4A RAB31 UBLCP1 ZC3H6 ZNF527 OSGIN2 ATP2A3 UQCC6 PNP KLF7 SNX17 CXCL2 KLHL26 AK4 SLC46A3 C6orf136 SENP6 ZNF140 ATXN10 ELOVL7 CSRP1 ADAM10 ULK3 SFMBT2
Column: Table_2.xlsx-Supplement_table_2-Unnamed_3

Genes (20): COL11A1 IBSP GPD1 SCARA5 TRARG1 PLIN4 ADH1B ADIPOQ AQP7 MMP11 COL10A1 MMP1 CIDEC COMP FABP4 PLIN1 PLPP4 SLC24A2 MMP13 CST1
Column: fgene-12-709514.nxml--Symbol
Caption: 46 downregulated (Table 4), and 1,464 differentially expressed mRNAs (520 upregulated and 944 downregulated) (**Table 5**)  Top10 (up- and down-regulated) of differentially expressed mRNAs in normal tissues and breast cancer tissuesUp regulationCOMPSLC24A2PLPP4MMP1COL11A1MMP11IBSPMMP13CST1COL10A1Down regulationADH1BTUSC5ADIPOQCIDECSCARA5FABP4PLIN1GPD1AQP7PLIN4

Paper: PMC8417727
